Paper: PMC3091510 (part 2 of 2)
Source: Rummagene, which extracts columns of genes from supplementary tables. Genes are given as human symbols even where the study used another organism, and not in the table's order.

Column: 1471-2164-11-589-S12.XLS-Supplementary_table_7_Genelist-CB
Genes (271): PUM2, MBNL2, HNRNPH3, GALC, RPS6KA3, NPEPPS, TESK1, SRRT, ATP6V1C1, PTPN11, DGCR8, TCOF1, PTPN2, SNX3, RALY, SCAMP3, MNT, TTI1, CCT2, SPOP, CPNE1, HCFC1R1, RTN4, MAP3K7, ADAM10, SRSF2, BMAL1, URGCP, RPRD2, SNX2, SRSF1, PRRC2A, GSN, MRPL13, DDX56, API5, BAG6, ARL2BP, SRP72, RNGTT, TBCA, KATNB1, MBD3, ZNF358, UBE2D3, DNAJB9, CROCC, PPP4R3A, RAD21, NDUFS8, CXXC1, CAPN7, SNRPN, CAPZA2, DSTN, YWHAZ, MFN2, PTP4A1, DDX41, RAB1A, FLOT2, PCBP1, SLBP, MAPK9, DUSP12, CYCS, G3BP2, COG5, G6PC3, TUFM, COG4, NCOA2, SENP7, U2SURP, DDX46, HADHA, CSRP1, PQBP1, CNOT2, RARA, ACTR2, PPP2R5B, EIF2B4, PRDM10, PAPOLA, ATP6AP2, CYB5R1, ACTN4, SUCLA2, ATOSB, ITM2B, PSPC1, AQR, RTCA, EXOC7, UBXN4, RSL24D1, DLAT, LTBP3, ZNF444, NNT, BCAP31, EHD1, DLD, RAB5A, FLII, SLK, KIF5B, ARID4A, ANKRD17, ASF1A, CDK5, CD164, IDH3G, PPP1R7, DR1, PRDX3, INSIG2, STRADA, SHC1, GFPT1, ZSWIM8, NPRL3, MAP4K5, WAC, OSTM1, SLC39A6, PPP3CB, CUEDC2, SET, RANBP3, ARPC5, AGPS, ARPP19, RNF14, TFPT, CLDN5, ABCE1, HSPA8, MCFD2, PPT1, MED16, GUSB, PKD1, SPG7, PIK3CA, KPNA5, OGA, ZNF75D, STK38L, TOMM70, NDUFB6, C1D, CLIP2, NXF1, AKAP8L, ATP5MC3, SKP1, UBE2V2, GTF3C1, BANF1, NUMB, GMFB, TIA1, CD47, ANAPC2, FAM3C, SRPK1, DCTN4, FHIP2B, UQCRC2, PRPF18, ANKRD12, PPP1CB, LANCL1, SPAG9, CLTC, FHOD1, WDR6, MED6, PEX2, EPS15L1, LHPP, CABIN1, SUPT6H, TMEM230, SNAP23, TUBG1, PSIP1, SH3BGRL3, PRNP, DNAJB6, WDR13, RABGGTB, GDI2, DPAGT1, GET1, NOAZFP, SELENOT, LGALS8, TMPO, E4F1, USP15, UGP2, ELOC, DYRK1A, SNX13, CLCN7, OGT, UBE2K, SPTSSA, ARF4, TRA2B, HPRT1, RPS7, ECHDC1, CLN5, RANBP1, SLC12A9, UCHL5, HNRNPDL, MDH1, PLXNB2, PGLS, DCXR, APBA3, METTL4, HMGN4, H2AZ1, HNRNPK, NAP1L1, SRRM2, MGAT4A, SPHK2, PRKAG2, RPL5, CRAT, RPA2, RPL11, KIFBP, NDFIP1, PNN, YWHAQ, ITPK1, PNISR, ATP6V1D, LAMP1, SLC30A5, FLNA, POLR2K, CHN2, AGA, ATP2B1, CCNG2, PDE3B, DDX18, SCAMP1, SF3B2, CSNK1G3, SRM, PCMT1, ATF2, PSMA3, ATP6V1A, VAMP4, FAH, PKIA, DNM1L, TAF10, UBE2N, YME1L1

Column: 1471-2164-11-589-S14.XLS-Sheet1-CTX_SAFHS; 1471-2164-11-589-S14.XLS-Sheet1-CN_SAFHS; 1471-2164-11-589-S14.XLS-Sheet1-CB_SAFHS
Caption: CD53 and CD164. Statistical details for the individual modules are presented in Additional file **14**  Additional file 14Relationship between modules and cluster of differentiation genes. Table of correlation coefficients (and p-values) between cluster of differentiation genes and preserved module eigengene  Click here for file
Genes (54): CD34, CD7, CD74, CD53, CD86, CD9, CD83, CD2, CD99, CD59, CD68, CD1D, CD1B, CD28, CD69, CD200R1, CD244, CD63, CD58, CD151, CD37, CD5L, CD3E, CD47, CD160, CD96, CD33, CD3G, CD84, CD48, CD6, CD209, CD36, CD1A, CD38, CLEC4M, CD79B, CD81, CD72, CD3D, CD207, CD4, CD164, CD8A, CD1C, CD163, CD5, CD19, CD247, CD24, CD44, CD8B, CD79A, CD22

Column: 1471-2164-11-589-S14.XLS-Sheet1-CTX_Dutch; 1471-2164-11-589-S14.XLS-Sheet1-CN_Dutch; 1471-2164-11-589-S14.XLS-Sheet1-CB_Dutch
Genes (50): CD63, CD37, CD1D, CD47, CD151, CD6, CD36, CD86, CD44, CD1B, CD33, CD69, CD74, CD7, CD3D, CD99, CD164, CD5L, CD160, CD72, CD96, CD53, CD19, CD58, CD1C, CD48, CD5, CD59, CD3G, CD28, CD81, CD207, CD2, CD79B, CD244, CD84, CD3E, CD163, CD209, CD4, CD24, CD22, CD1A, CD79A, CD9, CD38, CD83, CD34, CD68, CD8A

Column: 1471-2164-11-589-S8.XLS-Supplementary_Table_3_kME_CN_ye-Unnamed_0
Caption: the respective brain data set and the two blood data sets (Additional files 7, **8**)  Additional file 8Module membership for preserved CN module. This table reports the membership value for the preserved CN module (yellow/CN) in the CN, Dutch and SAFHS datasets. The module membership (kME) reports the correlation between a gene expression profile and the module eigengene  Click here for file
Genes (2028): NPDC1, PXDC1, NDUFA3, AGPAT2, SPTLC2, TIAL1, OSBPL10, PCBP1, FKBP4, SNX13, RUBCNL, ATP1A1, WDTC1, MYRF, MRPL46, CBLB, GADD45B, BCAT2, ZBTB14, RAB11B, MAZ, GPX1, HLA-DRA, TACC1, SF3B5, XPA, ASF1A, FBXO7, SEC61A2, GLUL, RABGGTB, ENPP4, TAF7, ATF5, UBA2, USP22, RNPS1, LAMC1, MAEA, TKT, UBE2L3, ETV7, GRPEL1, RTRAF, COL4A1, TUBG1, RWDD1, DRG1, RBBP8, POLDIP3, SIRT3, SUCLG2, SLC11A2, TANK, ANKRA2, SLC7A11, PPP2R5D, TJP1, SMARCD1, ABCD3, ARCN1, CYP2C9, GRHPR, DDX21, CLCA4, NME4, CDC42BPA, TULP4, NFIL3, CSNK1G3, MARK2, CHRNA5, MPV17, MBD4, FBXL4, NPRL3, PTPN13, RPS6KA3, RTN1, ABHD6, TRAM1, SYNE1, HELZ, BCL7B, DNM1L, ZNF75D, SNCA, SYN2, TRPM3, CHST2, CNP, HADHA, CYP2J2, STX18, BHLHE40, NDUFA5, LIG4, NUP153, KLHDC3, KCTD5, GSK3B, INPP1, JARID2, DSTN, SSBP2, GRM4, CEBPZ, OFD1, DNPEP, SNAPC3, KLK1, BCL6, AKAP6, PSEN1, GNAO1, PER3, FCER1G, DNAJC8, ATP5PF, DEXI, GNRHR, CST3, RABGEF1, ZW10, CIZ1, KIF13B, SKIC3, HSF1, COCH, ACAT2, TXNRD2, CD44, HMG20A, RALBP1, UBE2G2, FSTL1, MTA1, ENTPD3, RGS5, CCNH, PEX1, ATP5MF, TIA1, FAM3C, NDE1, RPL7, DDX1, R3HDM4, EXT1, KLHL3, COXFA4, ARHGEF18, ACACA, AP1G2, HMGB2, PTBP1, CAPN2, SNRPD2, LYN, NDUFV1, RPL35, CBR1, ZFP36L1, MCL1, COPS4, DOCK4, NKTR, PIK3CD, GAS7, MX2, DUSP14, YWHAH, HAGH, CASP9, JAK3, PSMB4, FBXL12, ERBB3, YWHAZ, CHSY1, VCP, GPRC5B, UPF3A, IPO13, XPO4, FNTA, MKRN1, FNBP1, NDFIP1, KIF3A, COPS8, MUC1, ST13, PRKCSH, SUPT16H, RPGRIP1, RAB33A, RIMS3, SMARCE1, DNAJB1, EVI2B, PSMA2, RPL19, CSTF2, UFL1, SLC4A7, IL13RA1, NRCAM, WASF1, SNN, SLC1A2, VAV3, RDH14, MTX1, RAB15, NDUFS7, PAFAH1B1, UGGT2, MTM1, HOXA7, PDK2, RPL28, NAB1, CTSK, DMXL1, PAX8, ARHGAP35, AP3S1, KCTD12, STK3, XPO6, SFSWAP, HSPH1, CALR, CHPF, SLC19A2, KAT6A, SLC35A5, SYT11, CARM1, MBD3, GP1BA, NDEL1, STK4, MAP3K9, OPTN, STK24, CHST3, ARL2BP, AGPAT1, HNRNPUL1, IMPA1, SPOCK2, ACTR1B, NAP1L2, CILK1, CYTH1, UBE2D2, GTF2I, CMAS, RNF144A, BTRC, PSMD8, SIGLEC6, CPNE3, SGCE, NAP1L4, ADH5, ATOX1, PPM1B, PHC3, MTMR2, IVNS1ABP, DR1, TFRC, PPP2R2A, ADGRL3, RAD9A, NPM1, GTF3C2, SLC35D1, TGM2, CUL1, DHTKD1, KIAA0513, TTN, MAP2K6, GORASP2, C1QA, SCD, RLF, PMM1, PSMC2, DUSP8, SSBP1, PLCL1, UTRN, EFEMP2, CDS2, MYO9B, PBXIP1, DCTN2, EVI5, JUND, PPP3CA, DENND5A, TRIM52, SYNJ2, MYOZ1, SSR4, MAP1LC3B, BRD3, CNTNAP1, CLMN, NFIB, CPD, KCNJ10, BECN1, EEF1E1, UBE2A, MAP4K4, RPL37, RPS27A, RABAC1, VIM, DLAT, ATP5F1B, PDE8A, CD83, DNAJC7, TDG, RAB31, MTRR, TRIM14, FADS1, RALGDS, CACNA1I, XRCC4, LIMD1, BIRC2, ASB1, M6PR, CDK18, MAN1A1, PPP1R7, UBE2J1, BIN1, PIKFYVE, ZNF384, PPP1CB, BTAF1, ATP2B2, CHD1L, PLPP3, SIRT2, RABGAP1, FLT1, TNFSF10, TSC1, RYBP, CACNB1, BRD4, PLAAT3, ARPC2, ZNF281, CUL2, PFDN4, ZNF239, EFCAB14, CD9, BICRAL, MBNL2, B9D1, PFKL, TPM1, PPOX, PIK3R2, GOSR1, TIPARP, POU3F1, RDX, LRBA, CDC42EP4, XPO1, NCOA2, RANBP6, CELF1, XK, PPP2R5B, ATF6, PGLS, ALAS1, PABPN1, EPN2, FBXO3, EXTL2, SOD2, MRPL57, STK38L, SLC25A11, MAPRE2, TAF6L, DHX9, POLR2H, NME1, NFKB1, PKD2, TGFA, DNAJB9, ROBO1, C6orf62, MATR3, ADAM17, MAP4, SLC41A3, RAB35, DPYSL4, SLC25A14, PKIG, INSIG2, YWHAQ, CDC42EP1, CDKN1B, CD24, ETF1, CD63, LITAF, SLC35E2B, NSFL1C, ATP6AP1, TMBIM6, CRTAP, SEMA3C, PTPRN2, HIVEP2, L3MBTL1, TPST1, ATP7B, SPON2, HDHD5, TGOLN2, PIK3R4, CREBL2, ABCE1, RGS1, FOXN3, IRF2, PMPCA, SRP9, SWAP70, ADAM23, MAP2K7, ECE1, POLG, MGAT4A, TMEM230, SRPK2, PLAG1, CCT2, STAT5B, SON, B2M, BCAN, PCDH7, NCK1, APP, TFAM, POLB, C1RL, RIN2, USP10, NDUFB7, YWHAB, CDKN2D, OR2B6, PSMA5, LSS, COL6A1, GPR27, POLR2F, WWP1, SRSF3, STOML1, FKBP11, CPSF1, PLEKHA1, ITGAM, C1QB, KTN1, ARF3, ITGB5, BAD, GALNT1, OCRL, PWP1, RHOBTB2, GLRX, RAP1A, TNPO2, SHTN1, ENC1, SH3BGRL, KCNIP2, WWOX, MMUT, ATP6V1A, PDCD10, USP9X, CCT7, ZNF510, VAMP3, COX11, CHST10, PRKCH, HLA-DPA1, NARF, SF3B2, ALDH2, ITPKB, ACP2, NDUFS4, CDH4, PTK2, SERPINA1, ADD3, RNASE4, UQCRC1, GDI2, PIK3R3, TES, DDAH2, MAST2, RPL18, SSR1, MRPL13, VPS13D, G3BP2, BCAP29, WAC, IP6K1, NUDC, MLEC, PSMD11, NDUFS3, LMO2, MAP3K4, ENTREP1, GOLIM4, GALNT10, SH3GL2, STAT3, KDELR2, PIK3R1, U2AF2, CHGA, SAP18, LAPTM4A, AFG2B, TOMM70, CYLC2, MEF2A, USP25, PPIF, PSMC6, TNFRSF21, GNB1, API5, AGAP1, DHX32, OSBPL11, GM2A, SPAM1, GLS, SRSF6, ADORA2A, CDC16, PECAM1, GABARAPL1, PITPNC1, PQBP1, RBFOX1, DHRS3, RCN1, KDSR, ACAP2, IL6ST, HAT1, MXI1, TRIM44, TBL2, ATP6V1B2, MAPK14, DLC1, RPH3A, GET1, HSPD1, CLIC4, SOCS5, CENPB, RRN3, EP300, CDK16, DCK, DLGAP4, IL6, WASF3, TCF7L2, ABCG2, DNPH1, GPM6A, PCM1, CRIM1, AHCY, CLK1, HSD17B12, PHKB, PPP2R1A, PEX7, INPP4A, FAABTP, GABARAPL2, PTPRZ1, SPTSSA, PAWR, NAPA, ST18, FKBP1B, SGCB, ARIH2, VAMP2, TACR1, MAP2K5, WDR5B, SLC31A2, SF3A3, RAB21, FAR2, CD81, ZDHHC7, CABIN1, GSTO1, SLC12A7, BTG1, SPAG6, SCMH1, SRSF1, CSE1L, BAALC, ABRAXAS2, USP9Y, SORT1, STX7, LRRFIP1, KBTBD2, HDAC2, GEM, SLC14A1, TAS2R14, PTGES, HPCA, SMARCA2, SET, SLC35A1, TGFB2, RBM12, RGS9, HSPA5, ZNF133, GNG7, TAB2, PSEN2, ZNF146, PEG10, LRRC17, VAMP1, TYMS, NIBAN1, SRRM2, OPA1, SEMA4C, CLN5, WASHC5, PRKCQ, VASP, TCF4, RAD17, FDX1, STAMBP, SIPA1L1, ABCG1, MSN, P4HTM, NRIP1, SLC1A4, ITK, RPL5, JUN, MED8, SEC23B, WDR13, ABCA1, RAF1, AHCYL1, GMDS, PPP3CB, CD53, SHC1, SAFB2, RPL13, PNMA1, AP3M2, RHEB, RPL3, HIF1A, ELOVL6, AK1, WIPF1, SLC4A4, RAD51D, LRP10, NEDD9, STXBP3, PRDX4, MKNK2, IKBKG, LSM5, RAD51C, RRM1, CDC7, EDNRB, HINT1, PRKACA, ATR, CSNK1A1, PHF2, EIF4G1, ANAPC5, LRP8, DDOST, CREB5, ABCA8, MBD2, LIPA, ACSL4, PGK1, ZFP37, MEIS1, AQP4, MCM3AP, ARIH1, ARHGEF2, PPFIA1, THOC1, SOX4, HLA-DMA, CANX, FXR1, MAPRE1, ULK2, FXYD5, LAMP2, SLC25A1, MYL6, CAPNS1, B3GAT3, LRRN3, ARPP19, RPL31, DICER1, RTN2, CLCN3, LAMP1, SUN2, ELOVL1, AP2B1, PAQR6, RNASET2, THRA, CPS1, ARFGAP3, BANF1, AKAP1, COX7C, IPO7, MAX, RPS19, LZTFL1, OAZ1, HNRNPC, ATP2C1, HMGXB4, PLIN2, NEK1, SMARCA4, PEX3, TM6SF1, ILF3, ACTR3, GAS6, SDC3, MRGBP, FANCC, MICU1, ME1, CHPT1, IGFBP7, PLOD3, RAB13, SRPK1, SYNGR2, RAN, CXADR, RNASE2, SDHB, PLPPR2, N4BP2L2, ARID1A, BID, BSG, GTPBP4, BCS1L, NF1, CNPY2, SERPINI1, PXMP4, SLC7A6, COTL1, FBRS, HMGN4, PCF11, KIF2C, CLIC1, AP2S1, GLRB, EMP3, SCAP, PAM, MMP9, CNNM3, ATP2B1, GTF3C1, HBA2, BABAM2, PTP4A2, STRN3, LIN7C, DNAJB4, GOLGB1, SLIT2, FTH1, ITPKA, RAB14, MTMR9, INSIG1, DHPS, RPL4, NET1, FRAT1, RBM5, CDKN1C, GNB5, RPLP1, EPOR, RANBP9, ARPC4, SLCO1A2, MDH2, HYAL2, ACLY, KLC2, RAB27A, PHTF2, FERRY3, HCLS1, RAP2A, PSAT1, ADGRL1, MAN2A1, DTX3, SF1, RNASE1, CDKN2C, TTC3, BRD8, TPGS2, BRAF, CDC40, CALM1, GSK3A, MRPS35, PDCD2, TXN2, DCTN4, CRNKL1, JPH3, CSF1R, ZFYVE16, SMOX, SPARC, IP6K2, POLR2C, RAB5IF, UBP1, RTN4, NFATC3, ADNP, RNF11, DIAPH2, GCA, VCPKMT, MAG, RANGAP1, JAM3, GABRB3, CELSR2, SPTLC1, HMGCS1, MED1, CALM3, USP47, TRPC4AP, MAP4K5, LYPLA1, CRIPT, SLC25A12, ARID4B, NUCB1, RUBCN, APLP1, PLA2G4C, CTNNB1, TALDO1, ACTR6, PLCL2, SNAP23, ENPP2, TBCE, TIMM9, PLSCR3, SEC14L1, LRIG1, COMMD8, THBS1, LTN1, PFDN2, TMPRSS3, TOMM20, FAXDC2, SRRM1, SNX1, DDX47, UBE2N, TP53BP2, DPF3, ABLIM2, BCR, SAV1, NRDC, NPC1, SPAG7, RBBP6, FN3KRP, ORC5, RGS19, PDLIM1, FAM168A, TM9SF2, UBE2B, ZBTB18, BCAS1, FH, RHOBTB3, ID2, SKP1, TOP2B, SPRY1, RAB1A, APPBP2, CD164, COMMD9, DIXDC1, SF3B1, POLR2D, TEX10, SH3GL3, PTCRA, STOM, GAMT, MRPL39, MYH10, CCR1, RPN1, FSTL3, COPS5, DNAI7, SCARA3, ACBD3, ADCY3, DARS1, PEX2, PAPOLA, RFX3, LMNA, CAST, CIDEB, GORASP1, PRCC, DEAF1, ATP6V1E1, TBPL1, CNOT2, UNG, RAP1GDS1, YES1, SNRPD1, UBAP1, PUM2, DHX30, RRAGA, DOCK3, EIF5, NMT2, PCYT2, ARL1, HSD17B11, AUP1, UST, ADCY2, RAB36, CAMSAP1, ZNF432, CRMP1, SELENOT, PTP4A1, LUC7L2, PPID, PRKAR1A, EPB41L1, SLC30A5, GNAS, RNF14, MAP3K5, PRKCA, GSN, MTSS1, RXRB, PDE1B, DDR1, NDUFB2, ATP5F1D, NRGN, RTF2, RERE, DENND2B, CTNNAL1, PFN2, GUCY1B1, HIBCH, TLE1, SYNJ1, PIM1, ANXA3, ASXL1, IARS1, COL7A1, LACTB2, FUS, AP2A2, EPB41L3, PTPN11, TECPR2, PCCB, MAPK8IP3, PRKCB, C1QBP, ACO2, TCP1, CHST15, CPSF6, SCAMP1, MLH3, HES1, DHX15, DNAAF2, DLG1, SPTAN1, LEPROTL1, GCN1, PAK4, OSBP, CRAT, MLLT3, ACTN1, EPRS1, SLF2, ANXA5, CRLF3, MORF4L1, SLCO2B1, POLR1C, PTGS1, EIF5B, HBS1L, WARS1, EIF4A1, IDH3A, LDLRAD4, ZHX2, MAGED2, PPM1A, PTPRC, ANXA4, PRELP, SRSF7, WSB2, CAMK4, USP4, P2RX7, EPHB6, RIOX2, OGT, IGF1, ZC3H15, NUP133, CLASP2, PTPRK, SS18L1, EHD1, CHIC2, COX16, EWSR1, QDPR, RPA1, FKBP1A, EFNB2, GOLGA4, STARD7, EIF4G3, ATF2, CCNL1, CAMTA1, TRO, CNOT8, CLNS1A, MAPK13, LIMS1, NDRG3, USP1, PDE4D, DBT, KYAT1, YBX3, ABCA2, RPS16, CNOT4, PLP1, HSBP1, CDC42, PAFAH2, ARPC5, MPP1, SPON1, NOP16, DAD1, SPRYD7, NOL4, BBS1, SASH1, DDX18, MPHOSPH9, DAZAP2, EFS, PAK2, SLK, ANKRD6, BRD9, LY96, FNTB, CASP2, SUCLA2, HOMER3, RIN1, CAMK2B, UBE2G1, CLU, NFYB, KIZ, SLC26A2, CCDC9, RASSF2, PPP1R26, BMPR2, RASSF4, ADGRG1, GBP2, HDGFL3, ZBTB5, PON2, MAP2K1, NAP1L1, IDS, HERC1, ING1, PLXDC1, NSG1, ZZZ3, PSMA3, MC1R, PDK4, CNTNAP2, SLC1A3, PARVB, SCAF11, SH3GLB1, TFB2M, SEC23A, CELSR3, CHUK, FLOT1, TRPC1, DGKI, ADD1, RORA, COX5A, NBL1, FMO4, RB1, NAGPA, RSL24D1, ATP1B3, AGTPBP1, SACM1L, AGTR1, BFAR, PRLR, CCR9, ABCC10, LTBP1, MRPS28, RCN2, ZFYVE21, URGCP, PES1, BAG1, CLCN7, TSPYL4, LPXN, ZNF839, CYFIP1, PTDSS1, PIGF, FEM1C, VPS28, ZFR, CD163, PRDM10, TNKS2, TXNIP, NIPSNAP2, MTMR6, PUM1, CCNE2, CRADD, SPAG9, NUP58, SPRY2, NXF1, SNRNP70, CHEK1, TCEA1, TRAP1, NUMA1, ATG13, P4HB, RASGRP2, MOSPD2, NANS, RBBP4, LIMK2, CARS1, AKAP13, ECI2, GALC, TUBG2, KLHL4, CXCL12, SERPING1, ATP6V0B, POLR2L, DHX29, NDUFC1, ANKRD12, HOXC4, MPRIP, EIF1AY, VAPA, GMFB, STAT1, MAP1A, CRKL, TAF4, MYO1B, LARGE1, SLC25A13, ATP6V1C1, PLAC8, EIF2AK3, EDAR, RPRD1A, SH3BP4, NDRG1, ULK1, KLF12, OR1D2, ADRA2C, SRI, UBQLN2, PTP4A3, SRSF2, ALDH8A1, RPS24, COL11A1, SRSF9, VWA5A, CFAP298, SRP19, ATP6V0C, FTL, YME1L1, PRKAG2, SGPP1, DVL2, WHR1, CBFB, BRD2, SYNCRIP, ATP5IF1, EPS8, UBE4A, OSBPL1A, KMO, MAN2A2, SSB, AATF, PDHB, NSF, CASP4, SP110, PTBP2, CDC34, ARHGAP33, ALDH5A1, CHST1, RING1, FLNA, NCDN, POLR2K, SCRN1, PICALM, NSD2, DTNA, ALDH3A2, SLC39A6, UQCRC2, PRCP, ATP5F1C, TGFBR3, MED14, DONSON, UQCRFS1, SS18, SLC22A5, DUSP3, HNRNPM, JTB, MSH4, FYN, RAB33B, TPM3, MTCH2, PDE4A, SPART, ADISSP, PCNX4, FCGR3B, MED17, UAP1, TWF1, CELF2, NOLC1, CDC14B, PLCB1, PINK1, TMEM14A, RAD23B, UBTF, KCNJ14, NDRG2, KAT6B, GTF2A2, TGFB3, CAMKK2, GOT1, GIGYF2, ADAM19, DKK3, URI1, ROCK2, FGF12, FGF1, RNMT, PCMT1, EPS15L1, DLG5, LAMTOR3, SPTBN1, ARHGDIA, RXRA, TMF1, ZNF207, PCDH8, NFE2L2, TNFAIP2, PHF3, CEBPB, KCNH2, HFE, ALOX5, SLC35E3, ADK, OSER1, MRPL19, ALDH7A1, LPP, HCFC1R1, KIF5C, AKAP8L, SLC1A7, HPCAL1, DEDD, SART3, ADIPOR2, NCKAP1, ADAMTS8, FUBP3, PABPC4, HPRT1, DAB2, GTF2H1, RCAN2, NNT, RAB5A, MRPL33, THBS4, TYROBP, MCM3, HNRNPH2, OTUB1, RAD21, SFPQ, HNRNPA2B1, RAB40B, NRXN2, NBEA, FDFT1, RTCA, HRAS, RBL2, LHX6, GPI, RPRD2, CTRL, EIF2B4, TARBP1, HS2ST1, COX17, ETFB, NOP10, FAM8A1, RER1, SNRPE, SEMA4D, ERCC6, RBM6, ERAL1, TRAF5, ITSN2, ARHGEF4, IER3, MFN2, HOXC10, PIK3C3, HSPA8, ATP2A2, PRKDC, VBP1, PACSIN2, RDH11, PDHX, CA2, HSPA13, UBE3A, NCALD, AP1S1, TRIM10, ACADVL, EEF1B2, PRP4K, SLC3A2, FECH, RAD1, NFKBIA, TADA3, CCT4, PTK2B, PIAS1, CSNK2A1, SSRP1, DCTN6, MAP2K4, PPP2R2B, ACTR2, S100A6, ETFA, ASPH, NR2E1, RFC1, ATP6V1D, NOP56, MTHFD1, PPP1R12A, GRIN1, PER1, MBNL1, CUL4A, STK39, ITPR1, MACF1, FEZ1, PRDX2, DCPH1, ELF2, MLC1, CKAP4, ZNF451, ACSL1, THBS2, CASP1, SLC15A2, TCF20, GALNT2, ARHGAP1, AGA, WBP4, NEBL, ACADM, CNR1, LRP3, MARCKS, SNRNP27, SLC12A2, CUL3, BAIAP2, ASH1L, PDCD6, EML4, LHPP, ADD2, TMEM268, KCTD7, PRDX6, CEBPD, PSMB6, FSCN1, RIPOR2, PDE3B, RPL41, MAD2L1, TRIM2, SRD5A1, GCLM, PEX16, SLC35A2, PIK3C2B, IVD, TM9SF4, KRT10, GYS1, SEC61G, MYBBP1A, ALDOC, MYDGF, PPP1R15A, HDAC9, TBC1D1, ERBIN, SIX3, VTI1B, COG5, SNRPG, PAPSS2, BCAS2, CTNNBIP1, RIOK3, TOB1, HIC2, NMT1, IDH3B, ARF4, AIMP1, H2AZ1, ERH, ABHD3, IDE, LAP3, APAF1, GHITM, HLA-DPB1, CACNB2, STAG2, MOAP1, TMEM258, PAICS, CD59, RGL1, ZFP36L2, RPP38, ROM1, ALCAM, NAV2, DKC1, CNN3, FBXW2, RYR3, SLCO3A1, GLUD1, CERS2, RPL38, ITM2B, CTSB, CALM2, NUSAP1, DDIT4, SCARB2, SF3B3, GADD45A, RRAGC, KCTD13, OXTR, SEMA3F, AKR1A1, ADAMTS5, GRSF1, CCNG2, MME, ABLIM1, HTATIP2, EZR, RASGRP1, ZNF576, COQ7, PSMF1, MOSPD1, CHRNA6, CLPTM1, PSMA1, HMGB3, RNF114, GMNN, BAG3, PRPF3, RNF130, DCAF11, KATNIP, FMR1, CPM, TRIM38, PSMC3, KPNA6, ACVR1B, SRP72, IL16, CYP51A1, MTMR1, HSPE1, CYC1, EBNA1BP2, UBL3, SMNDC1, DNAJB6, NUP214, UQCRB, HPS5, MRPS12, PHTF1, NIT1, WDR6, KCNN2, TXNRD1, ID4, PFKM, DDX3X, CDK17, MPC1, ARHGDIB, SIAH1, COX4I1, IFI16, PLAAT4, IL17RC, UBE2D3, GGPS1, C2CD5, BRD1, MPP2, PLEKHB2, ATP5PO, ATP6AP2, IDH3G, AGO3, NEK3, MANF, HOXA6, TRIM45, KDM5B, CPE, HLA-DMB, RNF13, PMP22, ABAT, QRSL1, PLEKHF2, HIRA, ELOC, TUBD1, ATP6V1G2, HYOU1, BCAS3, SNX3, SENP2, ITGB2, EPHX1, TRIP12, PDK3, BCL2, TLR4, ZKSCAN5, SIVA1, PPP1R11, DOCK10, SMPDL3A, PRKACB, RANBP2, CD99, SGK1, ANXA1, GTF3C3, PSME3, NUP160, IFI44, GDF9, MAF, CHERP, TMEM259, VRK3, MOXD1, MNT, KCNAB2, MYOF, PRKD2, NDUFC2, RELA, PCBP4, LRPPRC, FANCL, COL11A2, SCP2, LANCL1, PSMD13, TRIM33, RAP2C, FEZ2, TLK2, VCL, WDFY3, TRIO, BMPR1A, XRCC5, PCLAF, COIL, MTX2, NDUFA10, NUCLEOLIN, DNAJA2, PHIP, MAFF, SMARCC1, DPF2, PLSCR1, HNRNPK, MAP3K7, PPP2R5C, PLOD2, RANBP10, CXCL14, LAPTM4B, MCFD2, MYCL, ZNF593, FUT8, TBC1D5, PEA15, RUFY1, CCSER2, AGO1, MTHFS, CINP, AOC2, ALDH6A1, PRDM4, SSH1, PRG2, ARHGEF7, FADS2, CPNE1, GATA2, ITPR2, FTO, ARAP2, GOLGA7, PPT1, NOVA1, CAPZA2, TNPO3, ALDH3B1, PIK3C2A, TRAPPC3, FGL2, HIP1, PAPSS1, NPHP4, UBE2K, HAMP, DDX56, NHLH2, SUCLG1, ZNF148, LGALS3BP, NUDT4, ITGB1BP1, MARK3, NELL2, GPC1, GSPT2, BTG3, PREB, SNAP29, MUC3B, DBI, ATP6V1F, SREBF2, GOSR2, PAXBP1, IL6R, BTBD3, U2SURP, DEPTOR, TCEAL1, ANKMY2, C7orf25, PRKCZ, NEMF, RGS14, NPC2, KCNAB1, ATP6V0D1, PHC2, EAPP, BBOX1, CHORDC1, LPL, H3-3B, BUB3, MAL, MFNG, CAPN3, BCAT1, B3GALT2, MOBP, GUCY1A1, RCBTB1, EIF4G2, ZCCHC8, SAXO6, APLP2, SLC25A4, SLC12A6, YKT6, COX10, TNK1, CIT, DLD, PNRC1, SMARCD3, MAPRE3, TP53, SLC38A1, RPN2, BAG6, MITF, HSPA1B, SLC2A3, NOCT, P2RY4, NCAM1, KIDINS220, LAPTM5, FEM1B, DNAJB2, EPB41L2, GLYR1, ATP5MC3, ADGRA3, CTNNA1, PRNP, UBA3, CAP1, ELOA, BTBD1, PHLDB1, ECHS1, FXYD1, MRPL48, BMI1, PPIG, SERP1, KPNA1, RAB11A, MBD5, PIP4K2B, KIT, PPIB, UCHL3, COPA, SEC24B, GRINA, PPP6C, ADCY7, UBE3B, PGRMC1, ADM, EDF1, MYO5A, PHF7, ADAP1, SNW1, PRDM2, SELL, SHOC2, CTBS, ABI2, RPA2, RPS15, NUCB2, GATD3, PTPN12, OGA, H1-2, NME6, KIN, ANKRD27, HDAC1, UGP2, CLTA, UBA5, GGA2, HEXB, INPP5A, HNMT, SMARCA5, PFKP, CRYL1, EVI2A, PTOV1, CTNND1, C1D, CDK8, TNPO1, ATP10D, SNX2, NOTCH2, AP3S2, ING3, APBB3, NEFL, GCLC, NCOA1, CYTH4, MDH1, EEF1A2, VAPB, OARD1, KAT7, TRAPPC10, DLX4, ATOSB, DOCK9, RALA, CETN2, TAX1BP1, ATP5PB, SLC5A3, GET3, JAK1, ABHD5, NUP43, USP34, FBXO9, SQLE, MAPK1, PPP1R3C, NEDD4L, WWP2, DCTN3, GNGT2, CYBB, CACNA2D3, CRIP2
